Paper: PMC10653299
Gene lists read by software from the paper's tables and supplementary files (Rummagene). Names were converted to human gene symbols, whatever the organism studied; row order is not kept.

Column: NIHMS1939726-supplement-Supplementary_Table_14.xlsx-Table_S14-Unnamed_2
Caption: identified 53 circuit genes from the comparative multiomics data analysis between MRSA and MSSA (**Supplementary Table 14**)
Genes (53): ALDOA, ARID5A, BRD2, C16orf54, CALR, CCL4, CDC42SE1, CORO7, CST7, DUSP2, FCRL6, FGFBP2, HCAR3, HNRNPA0, HNRNPH1, IDS, IER3, IRF1, JUND, KDM6B, KLF4, LSP1, MAPKAPK2, MIDN, MPG, NEU1, NPC2, NR4A2, ODC1, PDIA3, PHF1, PITHD1, PLK3, PPP1R15A, PPP2R5C, PTPRC, RNPEP, SERPINB1, SPOCK2, SRSF7, STAT2, SURF4, TBCC, TGFB1, TIMP1, TKT, TNFAIP3, TSC22D3, TUBA1A, TUBA1B, TUBA4A, TUBB4B, UBC

Column: NIHMS1939726-supplement-Supplementary_Table_1.xlsx-Table_S1-Unnamed_2
Caption: sites and 391 genes in these cell types for mild and severe clinical groups (**Supplementary Table 1**)
Genes (385): ACAP1, AKAP13, ALDH1A1, AMD1, AMPD2, ANKRD11, ANKRD12, ANPEP, APC, APLP2, AREG, ARGLU1, ARHGAP4, ARHGAP9, ARID4A, ARID4B, ARL4C, ARL6IP5, ARPC2, ARRB2, ARRDC2, ASGR2, ATF4, ATG16L2, ATP2B1, AUP1, B4GALT5, BAZ2B, BCLAF1, BNIP3L, BOD1L1, BPTF, BRD2, BRK1, BTAF1, BTF3, BTG1, C11orf21, C5AR1, C9orf78, CALM2, CAMK1D, CAPG, CAST, CCDC69, CCDC88C, CCND3, CCNI, CCNL2, CCNT1, CCR1, CCR2, CCR5, CD247, CD36, CD4, CD44, CD63, CD74, CD81, CD82, CD86, CDC42, CDKN1A, CDR2, CEBPZ, CFD, CFL1, CHD1, CHD2, CHD4, CHD9, CHURC1, CIRBP, CLEC12A, CLK1, CLU, CMTM3, CNTRL, CPVL, CR1, CREBBP, CRIP1, CRISPLD2, CRTAP, CSDE1, CSF3R, CSNK1G2, CTSA, CTSB, CTSD, CTSS, DGKA, DMTF1, DNTTIP2, DUSP1, DUSP2, EEF1A1, EEF2, EIF1, EIF3A, EIF3CL, EIF3D, EIF3F, EIF3G, EIF3K, EIF3L, EIF4A2, EIF4B, EIF5, ELF1, ENTPD1, ETF1, EZR, FAM20A, FBL, FCGR3A, FCGRT, FCRL3, FKBP5, FNBP4, FOLR3, FOS, FPR1, FPR2, G0S2, GADD45B, GBP1, GBP5, GGNBP2, GLCCI1, GLG1, GNAS, GOLGA4, GOLGA8A, GOLGA8B, GOLGB1, GOLIM4, GPR183, GRN, GSTP1, GZMB, HADHA, HAUS3, HAVCR2, HBA2, HBB, HBEGF, HELZ2, HERPUD1, HIF1A, HIP1, HK3, HLA-B, HLA-DMA, HLA-DMB, HLA-DPA1, HLA-DPB1, HLA-DQA1, HLA-DQA2, HLA-DQB1, HLA-DRA, HLA-DRB1, HLA-DRB5, HLA-E, HMGB2, HNRNPA3, HNRNPDL, HP1BP3, HSH2D, HSP90AA1, HSP90AB1, HSPA5, HSPH1, ICAM3, ID2, IDH1, IDI1, IER2, IFI27, IFI6, IFITM2, IFITM3, IFNGR2, IGBP1, IL10RA, IL17RA, ILF3, IQGAP1, IRF1, IRF7, ISG15, ITGA4, ITGA6, ITM2B, ITPRIP, IVNS1ABP, JAK1, JAK3, JMJD1C, JMJD6, JUN, JUNB, KAT6B, KAT7, KDM3A, KDM6A, KIF22, KIF5B, KIR2DL3, KIR3DL1, KLF10, KLF3, KLRG1, KMT2A, KMT2E, LDHA, LDHB, LGALS1, LGALS2, LPCAT1, LRRFIP1, LST1, LUC7L3, MAP3K8, MAPK14, MATK, MATR3, MCL1, MCM4, MCM6, MKI67, MKRN1, MRPL10, MS4A4A, MS4A6A, MT2A, MTCH1, MTDH, NACA, NAP1L1, NBPF10, NCOA1, NDUFV1, NFE2, NFE2L2, NFKBIA, NISCH, NKTR, NLRP1, NONO, NOP58, NR1D2, NR4A2, NUCLEOLIN, OAS1, OAS2, OAS3, OASL, OGFRL1, OSER1, PABPC1, PABPC4, PARP14, PARP8, PARP9, PER1, PHB2, PID1, PIK3IP1, PIK3R1, PILRA, PIM1, PLAC8, PLAUR, PLBD1, PNRC1, POU2F2, PPIG, PRDM1, PRP4K, PSAP, PTMA, PTP4A2, PTPN7, PTPRC, RAB11FIP1, RASSF4, RBBP6, RBM25, RBM3, RBM38, RBM39, RBM5, RETN, RGS2, RHOC, RLF, RNASE2, RNASET2, RNF130, RNF216, RSAD2, RSL1D1, RSRC2, S100A10, S100A12, S100A8, S100A9, SAMD9, SAMD9L, SAT1, SBDS, SELL, SENP6, SERTAD1, SETD2, SF3B1, SFPQ, SFSWAP, SH3KBP1, SIGLEC1, SLA, SLAMF7, SLC16A3, SLC25A37, SLC25A6, SLFN5, SLU7, SORL1, SP100, SPEN, SPN, SPOCK2, SRRM1, SRSF2, SRSF5, STAB1, STAT1, STIP1, SULF2, TACC1, TAF1D, TAF3, TC2N, TCF7, TCIRG1, TGFBR3, TGOLN2, THEMIS2, THUMPD1, TIAM1, TIGIT, TKT, TLR2, TMC8, TNFRSF1A, TNFRSF1B, TNRC6B, TPI1, TPM4, TPR, TRERF1, TSPO, TTC3, TUBA4A, TUBB, TUFM, UBA52, UBE2G2, UBTF, UTRN, VAMP2, VEGFA, VPS13A, WAC, WBP11, WHAMM, ZBTB1, ZFC3H1, ZFP36, ZFP36L2, ZNF331, ZNF394, ZNF800

Column: NIHMS1939726-supplement-Supplementary_Table_13.xlsx-Table_S13-Unnamed_2
Genes (152): ACSL1, ADGRG1, AGFG1, AKIRIN2, AKNA, AMD1, AMPD2, ANAPC5, ANKRD13D, APOBEC3G, ARF6, ARHGAP9, ARHGEF2, ARID1A, ARID5A, ARL4C, ARPC5, ATF4, ATG16L2, BHLHE40, BTG1, BTG2, C1orf56, CAP1, CCDC59, CCDC88B, CCNH, CCR1, CD300E, CD44, CD53, CD69, CDC42SE1, CDKN2D, CFL1, CIITA, CSF3R, CSNK1G2, CTSA, DNAJA1, DNAJB6, EEF1B2, EFHD2, EIF1, EIF4G2, EVL, FCGR1A, FMNL1, FOS, FOSB, GADD45B, GIMAP4, GIMAP7, GRK2, HDDC2, HIPK1, HLA-DMB, HMGB2, HSP90AA1, HSP90AB1, HSPA1A, HSPA5, HSPA8, ID1, ID2, IER2, IER5, IFNG, IFRD1, IL10RA, IRF1, IRF5, JUN, JUND, KCNK6, KLF6, KLRF1, LDHA, LGALS1, LUC7L3, MAFB, MAP3K8, MARK2, MCL1, MIDN, MKNK2, NOTCH2, NR4A2, NUDT3, NUP50, OTULIN, PABPC4, PDE4D, PGAM1, PIM1, PLEK, PLEKHO1, PLK3, PNISR, PNRC1, PPP1R15A, PRAM1, PRPF8, RASSF4, RBBP4, RBM6, RBP7, RIN3, RNF125, RNF7, RNMT, RSRP1, S100A10, S100A12, S100A8, S100A9, SBDS, SERTAD1, SH3BGRL3, SIPA1, SLC31A2, SOCS1, SP1, SPN, SRGN, STK11, STMN3, TCF7, TIMP2, TLE3, TMEM154, TMEM50A, TNFAIP2, TNFAIP3, TNFAIP8, TNFRSF1B, TNRC6B, TPM3, TRA2B, TSC22D3, TSC22D4, TTC14, TUBA1A, TUBA4A, TUBB4B, UBALD2, UBE2J1, UBE2S, UCP2, ZBTB43, ZFP36L2, ZNF394

Column: NIHMS1939726-supplement-Supplementary_Table_12.xlsx-Table_S12-Unnamed_2
Caption: types for three contrasts (MRSA versus control, MSSA versus control, and MRSA versus MSSA) (**Supplementary Table 12**)
Genes (371): ACAP1, ACSL1, ADGRG1, AGFG1, AKIRIN2, AKNA, AKR1C3, ALDOA, AMD1, AMPD2, ANAPC5, ANKRD13D, APBB1IP, APOBEC3G, ARAP1, ARF6, ARHGAP30, ARHGAP4, ARHGAP45, ARHGAP9, ARHGEF1, ARHGEF2, ARID1A, ARID5A, ARID5B, ARL4C, ARPC5, ATF4, ATG16L2, ATG2A, ATP6V0E1, ATP6V1F, B2M, BHLHE40, BRD2, BTG1, BTG2, BUB3, C16orf54, C1orf21, C1orf56, CALM3, CALR, CAP1, CAPZA1, CARD9, CCDC88B, CCL4, CCND3, CCNL1, CCR1, CCT3, CD2, CD247, CD300E, CD4, CD44, CD53, CD6, CD63, CD69, CD74, CDC42SE1, CDKN1A, CDKN2D, CFL1, CHMP2A, CHST2, CIITA, CITED2, CLEC2D, CLIC1, CLIC3, CLK1, CLU, COLGALT1, CORO7, COTL1, CSF1R, CSF3R, CSNK1D, CSNK1G2, CST7, CTSA, CTSD, CTSW, DBI, DDIT3, DNAJA1, DNAJB1, DNAJB6, DSTN, DUSP1, DUSP2, DUSP6, EAF1, EEF1A1, EEF1B2, EEF2, EFHD2, EIF1, EIF3L, EIF3M, EIF4A1, EIF4G2, ELF1, EML4, ENO1, ENTPD1, EVL, FBL, FCER1G, FCGR1A, FCGR2A, FGFBP2, FLI1, FMNL1, FOS, FOSB, FOSL2, GADD45B, GAPDH, GCC2, GIMAP4, GIMAP7, GIT2, GLUL, GMFG, GRK2, GSTO1, GUK1, GZMK, HDDC2, HERPUD1, HIPK1, HLA-DMA, HLA-DMB, HLA-DPA1, HLA-DPB1, HLA-DQA1, HLA-DRA, HLA-DRB1, HLA-DRB5, HMGB2, HNRNPA0, HNRNPF, HNRNPH1, HP1BP3, HRH2, HSP90AA1, HSP90AB1, HSP90B1, HSPA1A, HSPA5, HSPA8, ICAM3, ID1, ID2, IDS, IER2, IER3, IER5, IFITM2, IFITM3, IFNG, IFNGR2, IFRD1, IGSF6, IL10RA, IL32, IL6R, INPP5D, IRF1, IRF5, ISG15, JAK1, JUN, JUNB, JUND, KCNK6, KLF13, KLF6, KLRD1, LDHA, LEPROTL1, LGALS1, LGALS3, LRRK2, LSP1, LUC7L3, MAFB, MAP1LC3B, MAP3K8, MAPKAPK2, MARK2, MATK, MBNL1, MBP, MCL1, MED10, MGAT1, MIDN, MKNK2, MPG, MPHOSPH8, MRPS34, NACA, NAGK, NAP1L1, NEU1, NFE2L2, NFKB2, NFKBIB, NFKBIZ, NHERF1, NOTCH2, NPC2, NR4A2, NUDT3, NUP50, ODC1, OTULIN, PABPC4, PABPN1, PCBP1, PCSK7, PDCD4, PDE4D, PDIA3, PFN1, PGAM1, PHF1, PIK3IP1, PIK3R1, PIM1, PIM3, PITHD1, PKM, PLAUR, PLEK, PLEKHO1, PLK3, PNISR, PNRC1, PPM1F, PPP1R10, PPP1R15A, PPP1R9B, PPP2R5A, PPP2R5C, PRAM1, PRPF38B, PRPF8, PSMB1, PSME2, PTGER2, PTGES3, PTPN4, PTPRC, RAB1A, RAP1B, RASSF4, RBBP4, RBM3, RBM38, RBM39, RBM6, RBP7, RGCC, RIN3, RNF7, RNMT, RNPEP, RSL1D1, RSRP1, S100A10, S100A11, S100A12, S100A6, S100A8, S100A9, SAMD3, SAMHD1, SBDS, SEMA4D, SERPINA1, SERPINB1, SERTAD1, SFPQ, SH3BGRL3, SIPA1, SLC2A6, SLC31A2, SLC38A2, SLC7A7, SNAP23, SNN, SNRNP200, SOCS1, SORL1, SP1, SPN, SPOCK2, SPON2, SPTAN1, SRGN, SRSF2, SRSF3, SRSF7, SRSF9, SSBP3, STAT1, STAT2, STK11, STK38, STMN3, SURF4, TAGAP, TALDO1, TBC1D10C, TBC1D22A, TBCC, TCF7, TGFB1, TGFBI, TIMP1, TIMP2, TKT, TLE3, TMBIM4, TMEM154, TMEM167A, TMEM50A, TNFAIP2, TNFAIP3, TNFAIP8, TNFRSF1B, TNFRSF8, TNRC18, TNRC6B, TPM3, TRA2B, TRABD, TRAF3IP3, TRIB1, TRIM38, TRIM8, TSC22D3, TSC22D4, TTC14, TUBA1A, TUBA1B, TUBA4A, TUBB4B, UBALD2, UBB, UBC, UBE2D3, UBE2J1, UBE2L6, UBE2S, UCP2, UNC119, WSB1, ZBTB1, ZBTB43, ZFAND5, ZFP36, ZFP36L2, ZNF331, ZNF394

Column: NIHMS1939726-supplement-Supplementary_Table_10.xlsx-Table_S10-Unnamed_2
Caption: cell type returned a total of 1,477 DEG and 23,434 DAS (Supplementary Fig. 7; **Supplementary Tables 10**)
Genes (1476): AAK1, AAMP, ABHD17A, ABI3, ABRACL, ABTB1, ACAP1, ACAP2, ACSL1, ACTG1, ACTN4, ACTR3, ADAM10, ADAR, ADD3, ADGRE2, ADGRG1, ADH5, ADTRP, AFF3, AGFG1, AGTPBP1, AGTRAP, AHNAK, AHR, AHSA1, AHSP, AIMP1, AKAP9, AKIRIN2, AKNA, AKR1C3, AKR7A2, AKT1, ALAS2, ALDH16A1, ALDH1A1, ALDH2, ALDH3B1, ALDOA, AMD1, AMPD2, ANAPC15, ANAPC16, ANAPC5, ANKRD11, ANKRD12, ANKRD13A, ANKRD13D, ANKRD44, ANP32A, ANP32B, AP1S2, AP2A1, AP2M1, AP3M2, APBB1IP, APOBEC3A, APOBEC3C, APOBEC3G, APOL6, ARAP1, ARAP2, AREG, ARF1, ARF4, ARF5, ARF6, ARGLU1, ARHGAP1, ARHGAP15, ARHGAP24, ARHGAP27, ARHGAP30, ARHGAP4, ARHGAP45, ARHGAP9, ARHGDIA, ARHGDIB, ARHGEF1, ARHGEF2, ARID1A, ARID1B, ARID3A, ARID4B, ARID5A, ARID5B, ARL4A, ARL4C, ARL6IP1, ARL6IP4, ARL6IP5, ARPC1B, ARPC2, ARPC3, ARPC4, ARPC5, ARPC5L, ARRB2, ARRDC1, ARRDC2, ARRDC3, ASGR1, ASH1L, ATF4, ATF6B, ATF7IP2, ATG16L2, ATM, ATP6AP2, ATP6V0B, ATP6V0E1, ATP6V1F, ATP6V1G1, B2M, BACH1, BAG6, BANF1, BATF3, BAZ2B, BCAP31, BCAS2, BCL11A, BCL11B, BCL2, BCL2A1, BCL6, BCL7B, BCL7C, BCLAF1, BHLHE40, BIN1, BIN2, BIRC2, BLOC1S1, BLOC1S2, BLVRA, BLVRB, BNIP2, BNIP3L, BPTF, BRD2, BRK1, BSG, BST1, BST2, BTG1, BTG2, BTG3, BTK, BTN3A2, BUB3, BUD31, BZW1, BZW2, C11orf21, C12orf57, C12orf75, C19orf53, C1QA, C1orf162, C1orf21, C1orf56, CA1, CAB39, CACUL1, CALCOCO2, CALM1, CALM2, CALM3, CALR, CAMK1, CAP1, CAPG, CAPRIN1, CAPZA1, CAPZB, CARD16, CARD19, CARD8, CARD9, CASP1, CASP4, CAST, CAT, CBL, CCDC12, CCDC59, CCDC66, CCDC88B, CCL3, CCL4, CCL5, CCNDBP1, CCNG2, CCNH, CCNI, CCNL1, CCR1, CCR7, CCT3, CCT4, CCT6A, CCT7, CCT8, CCZ1, CD14, CD2, CD247, CD27, CD300A, CD300E, CD300LF, CD302, CD37, CD3E, CD3G, CD4, CD44, CD47, CD48, CD52, CD53, CD6, CD63, CD68, CD69, CD7, CD74, CD79A, CD81, CD83, CD84, CD93, CD96, CD99, CDA, CDC42EP3, CDC42SE1, CDC42SE2, CDH23, CDK13, CDK2AP2, CDK5RAP3, CDKN1A, CDKN1B, CDKN1C, CDKN2D, CEBPA, CEBPB, CEBPD, CELF2, CEP350, CFL1, CFLAR, CFP, CHCHD1, CHCHD10, CHCHD2, CHD1, CHD9, CHMP1B, CHMP2A, CHMP4A, CHPT1, CHST12, CHST15, CHST2, CHURC1, CIB1, CIITA, CIMAP1B, CIRBP, CITED2, CKB, CKS1B, CLDND1, CLEC12A, CLEC2B, CLEC2D, CLIC1, CLIC2, CLIC3, CLK1, CLNS1A, CLTA, CLTC, CLU, CMC1, CMIP, CMPK1, CMTM3, CNBP, CNIH4, CNN2, CNOT1, CNOT2, CNOT6L, CNTRL, COL18A1, COLGALT1, COMMD3, COMMD9, COPA, COPS9, CORO1A, CORO1B, COTL1, COXFA4, CPPED1, CPVL, CRBN, CREBBP, CREBRF, CREBZF, CREM, CSF3R, CSK, CSNK1D, CSNK1G2, CSNK1G3, CSNK2A1, CSNK2B, CST3, CST7, CSTB, CTBP2, CTDSP1, CTDSP2, CTNNB1, CTSA, CTSB, CTSC, CTSD, CTSS, CTSW, CTSZ, CWC15, DAB2, DAPP1, DAZAP1, DAZAP2, DBI, DBNL, DCAF7, DCTN3, DCTPP1, DDAH2, DDIT3, DDT, DEDD2, DEK, DENND2D, DGKA, DGKZ, DHRS4L2, DIAPH1, DICER1, DNAJA1, DNAJA2, DNAJB1, DNAJB14, DNAJB6, DNAJC4, DNAJC7, DNAJC8, DNASE2, DNM2, DNTTIP1, DNTTIP2, DOCK11, DOCK5, DOCK8, DOK2, DR1, DRAP1, DSE, DSTN, DTWD1, DUSP1, DUSP2, DUSP22, DUSP6, DUT, EAF1, EAF2, EEF1A1, EEF1B2, EEF1D, EEF2, EFHD2, EIF1, EIF1B, EIF2A, EIF2AK2, EIF2AK4, EIF2S2, EIF3B, EIF3D, EIF3E, EIF3G, EIF3K, EIF3L, EIF3M, EIF4A1, EIF4A2, EIF4A3, EIF4B, EIF4EBP1, EIF4G2, EIF4H, EIF5, EIF5A, ELF1, EMB, EMC10, EMC7, EML4, EMP3, ENO1, ENSA, ENTPD1, EPC1, ERBIN, ERGIC3, ERH, ERICH1, ERP29, ERP44, ESD, ESRRA, ETF1, ETFB, ETS1, EVI2B, EVI5, EVL, EWSR1, FAM107B, FAM110A, FAM111A, FAM120A, FAM133B, FAM162A, FAM204A, FBL, FCER1G, FCGR1A, FCGR2A, FCGR3A, FCGRT, FCMR, FCN1, FCRL6, FGD2, FGD3, FGD4, FGFBP2, FGR, FKBP11, FKBP1A, FKBP8, FLI1, FLII, FLOT1, FLT3LG, FMNL1, FOS, FOSB, FOSL2, FPR1, FTH1, FUNDC2, FUS, FUT7, G3BP2, GABARAPL1, GADD45B, GAPDH, GAS6, GBP2, GCA, GCC2, GDI2, GGA1, GGH, GGNBP2, GHITM, GIMAP1, GIMAP2, GIMAP4, GIMAP7, GIT2, GK5, GLG1, GLIPR1, GLIPR2, GLUL, GM2A, GMFG, GNA15, GNAI2, GNG5, GNS, GPBAR1, GPBP1, GPCPD1, GPR183, GPR35, GPSM3, GRINA, GRK2, GRK3, GRN, GRPEL1, GSDMD, GSTK1, GSTO1, GSTP1, GTF2A2, GTF2I, GTF3C1, GTF3C6, GUK1, GZMA, GZMB, GZMH, GZMK, GZMM, HACD4, HADHA, HADHB, HCLS1, HCST, HDAC1, HDAC5, HDDC2, HECTD1, HELLS, HERPUD1, HES4, HGSNAT, HIGD2A, HINT1, HIPK1, HIPK3, HK1, HK3, HLA-A, HLA-B, HLA-DMA, HLA-DMB, HLA-DOB, HLA-DPA1, HLA-DPB1, HLA-DQA1, HLA-DQB1, HLA-DRA, HLA-DRB1, HLA-DRB5, HLA-E, HLA-F, HM13, HMGB1, HMGB2, HMGN1, HMGN2, HMGN3, HNMT, HNRNPA0, HNRNPA1, HNRNPA2B1, HNRNPA3, HNRNPC, HNRNPD, HNRNPDL, HNRNPF, HNRNPH1, HNRNPL, HNRNPM, HNRNPR, HNRNPU, HNRNPUL1, HOOK3, HP1BP3, HPSE, HRH2, HSD17B10, HSP90AA1, HSP90AB1, HSP90B1, HSPA1A, HSPA5, HSPA8, HSPA9, HSPD1, HSPE1, HVCN1, ICAM3, ICOS, ID1, ID2, IDH2, IDH3G, IDI1, IDS, IER2, IER3, IER5, IFI16, IFI27L2, IFI30, IFI35, IFI44, IFI44L, IFI6, IFITM1, IFITM2, IFITM3, IFNG, IFNGR2, IFRD1, IGSF6, IKZF1, IKZF3, IL10RA, IL16, IL17RA, IL2RB, IL32, IL6R, IL7R, ILK, IMP3, INPP5D, INPPL1, INTS6, IQGAP1, IRAG2, IRAK1, IRAK3, IRF1, IRF5, IRF7, IRF8, IRF9, ISCA1, ISG15, ISG20, ITGA4, ITGAL, ITGB1, ITGB7, ITM2A, ITM2B, ITPK1, ITSN2, JAK1, JMJD1C, JUN, JUNB, JUND, KANSL1, KCNAB2, KCNK6, KCTD12, KDM1B, KDM2A, KDM5A, KDM7A, KIDINS220, KLF10, KLF13, KLF2, KLF3, KLF4, KLF6, KLRB1, KLRC1, KLRD1, KLRF1, KLRG1, KMT2A, KMT2C, KRR1, KRT1, KRT10, KTN1, LAMP1, LAMTOR4, LAP3, LAPTM5, LARP1, LAT, LAT2, LBH, LCK, LCP1, LDHA, LDHB, LDLRAP1, LEF1, LENG8, LEPROTL1, LGALS1, LGALS3, LILRA1, LILRA2, LILRA5, LILRB3, LILRB4, LIMD2, LITAF, LMBRD1, LMO2, LMO4, LNPEP, LPAR6, LPCAT2, LRRFIP1, LRRK2, LSM10, LSM14A, LSM3, LSM6, LSP1, LST1, LTA4H, LTB, LTB4R, LUC7L3, M6PR, MACF1, MAFB, MAFF, MANBA, MAP1LC3B, MAP3K11, MAP3K8, MAPK1, MAPK1IP1L, MAPRE1, MARCKS, MARCKSL1, MARCO, MARK2, MAT2A, MATK, MAZ, MBD4, MBNL1, MBP, MCL1, MCRIP2, MCUB, MDH2, MDM4, ME2, MEAF6, MED10, MED4, MEF2C, MEFV, METAP2, METTL9, MFNG, MGAT1, MGAT4A, MGST1, MGST3, MID1IP1, MIDN, MIEN1, MIS18BP1, MKNK2, MLLT6, MNDA, MPC2, MPHOSPH8, MPST, MRFAP1, MRPL12, MRPL18, MRPL20, MRPL28, MRPL34, MRPL54, MRPS34, MRPS5, MRPS6, MS4A1, MS4A6A, MS4A7, MSL1, MZT2A, N4BP2L2, NACA, NADK, NAGK, NAMPT, NAP1L1, NAPA, NAPRT, NASP, NBPF19, NCF1, NCOA3, NCOA4, NCOR1, NDFIP1, NDRG1, NDUFA1, NDUFA10, NDUFA11, NDUFA12, NDUFA5, NDUFA6, NDUFA9, NDUFB11, NDUFB2, NDUFB5, NDUFB7, NDUFB9, NDUFC1, NDUFC2, NDUFS2, NDUFS4, NDUFS5, NDUFS7, NDUFV3, NECAP2, NEDD8, NEU1, NEURL1, NFATC2IP, NFATC3, NFE2L2, NFIL3, NFKB2, NFKBIB, NFKBID, NFKBIZ, NHERF1, NHLRC3, NIN, NIPBL, NKG7, NKTR, NLRP1, NME1, NME3, NOP58, NOPCHAP1, NOTCH2, NPC2, NPDC1, NPEPPS, NPM1, NR3C1, NR4A2, NSA2, NSD1, NT5C, NUCB1, NUCKS1, NUCLEOLIN, NUDT16, NUDT22, NUDT3, NUFIP2, NUMB, NUP214, NUP50, OAS1, OAS3, OASL, OAZ1, OCIAD1, OCIAD2, ODC1, ODF2L, OGDH, OGFR, OGT, ORAI2, ORMDL1, OSBPL8, OSCAR, OSER1, OSTF1, OTUD1, OTULIN, P4HB, PA2G4, PABPC4, PABPN1, PAG1, PAIP2, PAK1, PAK2, PANK2, PAPOLA, PARP1, PARP9, PCBP1, PCBP2, PCIF1, PCMT1, PCMTD1, PCSK7, PDCD10, PDCD2, PDCD4, PDCD6IP, PDCL3, PDE4B, PDE4D, PDIA3, PDIA6, PELI1, PF4, PFDN1, PFDN2, PFDN5, PFKFB3, PFKL, PFN1, PGAM1, PGGT1B, PGK1, PGLS, PHACTR1, PHF20, PHF20L1, PHF3, PHIP, PHKB, PIAS1, PIEZO1, PIK3AP1, PIK3IP1, PIK3R1, PIM1, PIM2, PIM3, PITPNM1, PKM, PKN1, PLAC8, PLAUR, PLBD1, PLCB2, PLCG2, PLD4, PLEK, PLEKHF2, PLEKHO1, PLIN2, PLIN3, PLK3, PLP2, PMAIP1, PMEPA1, PNISR, PNN, PNP, PNRC1, POLK, POLR1D, POLR2A, POLR2E, POLR2I, POLR2L, POMP, POU2F2, PPBP, PPIA, PPIB, PPIF, PPM1F, PPM1G, PPP1CB, PPP1CC, PPP1R10, PPP1R12A, PPP1R15A, PPP1R18, PPP1R2, PPP1R9B, PPP2R5A, PPP2R5C, PPP4C, PRAM1, PRDM1, PRDM2, PRF1, PRKACA, PRKAG2, PRKAR1A, PRKCB, PRKCD, PRKCSH, PRMT1, PRMT2, PRP4K, PRPF38B, PRPF40A, PRPF8, PRRC2C, PRSS23, PSIP1, PSMA1, PSMA2, PSMA7, PSMB1, PSMB10, PSMB2, PSMB3, PSMB4, PSMB6, PSMB8, PSMB9, PSMC4, PSMC5, PSMC6, PSMD4, PSMD7, PSME1, PSME2, PSMG2, PTAFR, PTBP1, PTEN, PTGDR, PTGER2, PTGER4, PTGES3, PTMA, PTP4A2, PTP4A3, PTPN1, PTPN18, PTPN2, PTPN4, PTPN6, PTPN7, PTPRC, PUF60, PUM1, QKI, QPCT, RAB11FIP1, RAB14, RAB18, RAB1A, RAB24, RAB2A, RAB34, RAB5C, RABAC1, RABGAP1L, RAC1, RACK1, RAD23A, RALBP1, RAN, RAP1A, RAP1B, RARA, RASAL3, RASGEF1B, RASGRP1, RASGRP2, RASSF4, RBBP4, RBBP6, RBBP7, RBCK1, RBL2, RBM17, RBM23, RBM25, RBM3, RBM33, RBM38, RBM39, RBM5, RBM6, RBM8A, RBP7, RCSD1, REEP5, RGCC, RGS1, RGS10, RGS18, RHEB, RHOA, RHOB, RHOC, RHOF, RHOG, RHOH, RIN3, RIOK3, RNASE2, RNASEH2B, RNASET2, RNF114, RNF125, RNF149, RNF166, RNF19A, RNF213, RNF7, RNMT, RNPEP, ROCK1, RORA, RRAS, RSL1D1, RSL24D1, RSRC2, RSRP1, RTF1, RTN4, S100A10, S100A11, S100A12, S100A4, S100A6, S100A8, S100A9, S1PR4, SAMD3, SAMHD1, SAMSN1, SAP18, SAP30, SARAF, SASH3, SAT1, SBDS, SCAF11, SCAMP2, SCAND1, SDF2L1, SDHB, SDHD, SEC61B, SELL, SEMA4D, SENP6, SERBP1, SERF2, SERINC5, SERP1, SERPINA1, SERPINB1, SERPINB6, SERTAD1, SET, SF3B1, SF3B5, SF3B6, SFPQ, SGK1, SGK3, SH2B3, SH2D2A, SH2D3C, SH3BGRL, SH3BGRL3, SH3BP5, SH3GLB1, SHTN1, SIGIRR, SIPA1, SIRT2, SIRT7, SKAP2, SKP1, SLBP, SLC24A4, SLC25A3, SLC25A5, SLC25A6, SLC27A3, SLC2A3, SLC2A6, SLC31A2, SLC38A1, SLC38A2, SLC3A2, SLC44A2, SLC4A7, SLC75A1, SLC7A7, SLTM, SMAD2, SMAP2, SMARCA5, SMARCD3, SMDT1, SNAP23, SNCA, SNN, SNRNP200, SNRNP70, SNRPA, SNRPA1, SNRPB, SNRPD1, SNRPD2, SNRPE, SNRPG, SNRPN, SNW1, SOCS1, SOD1, SON, SORL1, SORT1, SP1, SP100, SP110, SP140, SP3, SPCS1, SPCS2, SPCS3, SPG11, SPG21, SPG7, SPI1, SPIB, SPINT2, SPN, SPNS1, SPNS3, SPOCK2, SPON2, SPSB3, SPTAN1, SPTSSA, SQSTM1, SRA1, SREK1, SRGN, SRP9, SRRM1, SRRM2, SRSF10, SRSF2, SRSF3, SRSF5, SRSF6, SRSF7, SRSF9, SS18L2, SSBP3, SSBP4, SSH2, SSR1, SSR2, ST13, STAB1, STAG2, STAT1, STAT2, STAT6, STK10, STK11, STK17A, STK17B, STK38, STK4, STMN3, STOML2, STRBP, SUCLG1, SULF2, SUMF2, SUMO3, SUN2, SUPT4H1, SVIL, TAF10, TAF1D, TAF7, TAF9, TAGAP, TAGLN2, TALDO1, TAOK1, TAOK3, TAP1, TBC1D10C, TBC1D22A, TBCA, TBCB, TBCC, TCF4, TCF7, TCF7L2, TCL1A, TECR, TESC, TGFB1, TGFBI, TGOLN2, THEMIS2, THOC2, THRAP3, TIAL1, TIMM17A, TIMM8B, TIMP1, TIMP2, TKT, TLE3, TLE4, TMBIM4, TMBIM6, TMED2, TMED4, TMEM106C, TMEM107, TMEM123, TMEM126A, TMEM134, TMEM154, TMEM160, TMEM165, TMEM167A, TMEM176B, TMEM208, TMEM259, TMEM50A, TMEM59, TMOD3, TMPO, TMSB10, TNF, TNFAIP2, TNFAIP3, TNFAIP8, TNFRSF1A, TNFRSF1B, TNFRSF8, TNFSF12, TNRC18, TNRC6B, TOB1, TOMM20, TOR3A, TPD52, TPI1, TPM3, TPM4, TPPP3, TPR, TPT1, TRA2A, TRA2B, TRABD, TRABD2A, TRAF3IP3, TRAPPC1, TRAPPC2L, TRIB1, TRIM14, TRIM38, TRIM44, TRIM8, TRIOBP, TRIP12, TSC22D3, TSC22D4, TSEN34, TSG101, TSPAN14, TSPAN32, TSPO, TTC14, TTC3, TTC7A, TUBA1A, TUBA1B, TUBA1C, TUBA4A, TUBB, TUBB4B, UBA52, UBALD2, UBB, UBC, UBE2B, UBE2D2, UBE2D3, UBE2I, UBE2J1, UBE2L3, UBE2L6, UBE2N, UBE2S, UBL5, UCP2, UFC1, UFM1, UNC119, UPP1, UQCR11, UQCRB, UQCRC1, UQCRC2, UQCRFS1, UQCRH, UQCRQ, USP15, USP16, UTRN, VAMP2, VAMP3, VAMP5, VAPA, VASP, VAV1, VCAN, VCL, VDAC1, VDAC2, VIM, VMP1, VPS13C, VPS35, VPS51, VPS53, WAPL, WAS, WBP11, WDR1, WDR11, WHAMM, WNK1, WSB1, WTAP, ZAP70, ZBTB1, ZBTB20, ZBTB43, ZBTB7A, ZBTB7B, ZC3H15, ZC3HAV1, ZDHHC20, ZEB2, ZFAND5, ZFAND6, ZFC3H1, ZFP36, ZFP36L1, ZFP36L2, ZFR, ZNF207, ZNF217, ZNF24, ZNF331, ZNF385A, ZNF394, ZNF467, ZNF593, ZNF703, ZNF706, ZNHIT1, ZRANB2
